Source: Rummagene, which extracts columns of genes from supplementary tables. Genes are given as human symbols even where the study used another organism, and not in the table's order.

Genes (5): ING4, ING2, ING1, ING3, ING5
Column: cancers-14-03107.nxml--ING_Member
Caption: complexes [4]. Thus, they might regulate the transcription of genes in the nucleus [11,12,13]. **Table 1**  Summary of information regarding ING family membersING1ING2ING3ING4ING5

Paper: PMC9264871
